Paper: PMC11945118
Gene lists read by software from the paper's tables and supplementary files (Rummagene). Names were converted to human gene symbols, whatever the organism studied; row order is not kept.

Column: pathogens-14-00286.nxml-Table_1-HGNC_Symbol
Genes (12): RPE65, POU4F1, GAD2, RHO, RLBP1, VSX2, LHX1, PAX6, OTX2, PRKCA, MKI67, RCVRN
